Paper: PMC9559603
Source: Rummagene, which extracts columns of genes from supplementary tables. Genes are given as human symbols even where the study used another organism, and not in the table's order.

Column: animals-12-02593.nxml--Gene_ID
Caption: hypo-down genes with significant differences were obtained (Table 3, Table 4, Table 5 and **Table 6**)  Top 15 of hypo-down methylated genes that were significantly different between E19 and E13logFCPCLOVGLL1LOC113844117PLCH2LOC101801566CACNA1DFAM81ASIM1GJB3LOC101799119FAM83BSLC39A8LOC101801425HTR1FAGR2
Genes (11): VGLL1, GJB3, SLC39A8, SACK1B, HTR1F, PLCH2, AGR2, SIM1, PCLO, CACNA1D, FAM81A
